Paper: PMC12806205
Gene lists read by software from the paper's tables and supplementary files (Rummagene). Names were converted to human gene symbols, whatever the organism studied; row order is not kept.

Column: ADVS-13-e02037-s002.xlsx-Table_S4-Unnamed_1
Genes (209): SGO1, ANXA8L1, KCTD15, CORO1A, SASH3, PLPP2, DDIT4, ZNF215, MRPL2, LAG3, ERGIC3, RNF215, CDK10, EPYC, GZMB, SIRPG, TARS2, DCC, IGLL1, ZMAT1, B2M, TYSND1, KHDC4, TINAGL1, PRKCSH, CPEB2, CD274, ENO3, CD4, SETDB1, URB1, AKR7A3, CCL4, CD37, VNN1, GSTO1, THAP7, SLC25A6, COL6A5, GNGT2, CTBP2, F11R, C1QTNF12, CLK2, OTUD7B, SMOC1, MRM1, TFRC, ZBTB7B, GFUS, FDFT1, ALS2CL, TFB1M, METTL25B, CD6, LRRC66, DDX47, GFI1, RNASE6, REP15, IFNG, SNF8, IGSF8, MAFK, TJP1, RMND5B, TCN2, TACSTD2, PDCD1, ADAMTS15, TYRO3, SLC45A4, CD2, CYBB, EPN3, DGCR2, CST7, CREB3L4, MTARC1, HTRA4, SCIMP, SLAMF7, MFAP3L, ARHGAP39, RPP21, NFAM1, TRAP1, PDGFA, ITGB2, INPP5B, PLXNB1, OPN3, TBXAS1, IL2RB, FCER1G, C21orf58, OVOL2, HIBCH, WDR5, SLC15A1, TOMM5, ZNF69, SPECC1, POLQ, YEATS2, SKA1, SPR, CD96, TAPBP, CCL5, NUPR1, UBE2Q1, ALOX5AP, LAPTM5, ATAD3B, ZDHHC23, NECTIN4, CMTM7, JPT1, AP1S2, PPARGC1A, CD247, RAB30, BRD8, NDUFA6, GMFG, FRMD8, AGAP1, PCSK6, YPEL3, TLR8, PPM1G, ARHGEF16, PTRHD1, CYB5D2, CARD10, IL2RG, RNF207, FAM162A, COIL, SSH3, AP1AR, HDX, LANCL2, PSMG3, PEX11A, ICOS, RNF44, MCM5, EARS2, NEO1, CHCHD6, NUF2, FASLG, KLHL21, DNAAF5, CCDC77, PALS1, SH2D1A, ARPC1A, RHPN2, CLEC6A, CARD16, TJP2, CLEC12A, CD3G, CARM1, NME8, RDH13, KLHL25, INTS3, IDO1, TIPARP, GPR141, DOC2B, ITGAL, GAREM1, MATN2, WAS, KRT6C, GZMA, HCLS1, BIRC5, BARX2, CD52, CTSS, PTTG1, KARS1, NCBP2, NR2F6, PIP5K1A, VWA8, HCAR2, FAT1, ACAD9, NTF4, NCF1, ZNF687, BIN2, DCAF8, LRP5, BLNK, TRAF4, TLE1, EME1, PTK2, FAH, STOX2, ARHGAP32

Column: ADVS-13-e02037-s002.xlsx-Table_S4-Unnamed_2; ADVS-13-e02037-s002.xlsx-Table_S4-Unnamed_4; ADVS-13-e02037-s002.xlsx-Table_S4-Unnamed_7
Genes (44): MAFK, TRAP1, YPEL3, CD3G, INTS3, NTF4, SMOC1, CD37, RAB30, CCL5, FAH, NUPR1, TBXAS1, PTRHD1, CD247, NDUFA6, PIP5K1A, GSTO1, CLEC12A, AKR7A3, IDO1, YEATS2, LRRC66, FAT1, SETDB1, CST7, PPM1G, TFRC, SH2D1A, IL2RG, KHDC4, IGSF8, CLEC6A, TRAF4, PRKCSH, RNF44, AGAP1, DCAF8, HCLS1, FAM162A, METTL25B, RHPN2, CD96, SLC25A6

Column: ADVS-13-e02037-s002.xlsx-Table_S7-Unnamed_6
Genes (135): MFNG, CXCL16, IL15, HLA-B, APOE, HRAS, VEGFA, LAMC2, SPP1, PROC, GZMB, CCL4, TNF, SEMA4D, CCL20, VIM, LY86, AREG, HGF, IL18, EBI3, CCL8, IL1B, PCSK9, TGFA, LRP1B, GNAS, TNFSF8, ICAM2, ADAM10, CD55, CD40LG, PROS1, ZP3, CCL7, MMP12, PIGF, TNFSF13B, CDH1, NID1, SELPLG, COL1A1, JAG1, ADAM28, ULBP2, CLCF1, TGM2, LIF, CCL23, AFDN, FGF7, BST1, IL16, GAS6, PSAP, HLA-E, GSTP1, TGFB1, ICAM3, CCL22, PDGFA, CCL17, SEMA4C, IFNG, ANOS1, CFH, APP, C3, COL3A1, VCAM1, PNOC, PRSS23, TNFSF18, PODXL, JAG2, ADAM15, CTHRC1, TNFSF4, BGN, GNAI2, ICAM4, ICAM1, RARRES2, EFNA4, DKK1, F13A1, SEMA3F, CXCL10, LTA, S100A8, B2M, COL5A2, LTB, CSF2, ADAM17, BTLA, PTDSS1, CD14, MMP7, CXCL12, CX3CL1, AGRN, ANXA1, SPINT1, FLT3LG, MMP9, VWF, COL18A1, TNFSF10, BMP2, IL7, CCL3, CCL13, EFNA3, THBS1, VCAN, CCL5, TNFSF13, LIN7C, COL1A2, IL10, CCL2, CSF1, FN1, LRPAP1, SEMA7A, EFNA1, THBS2, SERPING1, SEMA4A, FASLG, CAMP, HLA-A, ARF1, EFEMP2

Column: ADVS-13-e02037-s002.xlsx-Table_S7-Unnamed_7
Genes (170): CSF3R, IL3RA, KLRK1, CXCR6, BMPR2, EPHA2, NOTCH3, CANX, PLXNA3, ITGA1, OPRL1, CD47, FZD3, PROCR, FN1, LDLR, SDC1, TNFRSF10B, FLT1, SCARB1, GNAI2, CD1A, IL7R, PDGFRA, NRP2, ITGB2, CCR8, NECTIN2, TNFRSF13B, F11R, ITGB1, CXCR3, APP, TNFRSF17, CSF1R, SELL, ITGA4, TNFRSF4, PLXNB2, CELSR1, ITGA8, ERBB2, ICAM3, SDC2, KCNA3, TLR4, ADRB2, TNFRSF14, SDC4, TRAF2, ST14, NCSTN, CX3CR1, LRPAP1, GP1BA, CAV1, LRP6, ITGAL, ITGAE, CXCR4, CMKLR1, EPHA5, ERBB3, GPC1, CSF2RB, ITGB4, CCL3, ADGRE5, HLA-B, DDR1, APLP2, CD72, PTPRF, ITGAV, IL18RAP, LRP1, ITGAM, LIFR, CD55, MERTK, JMJD6, S100A9, FPR2, EPHB1, IL2RB, BMPR1A, SELP, CD79A, EPHA1, IFNGR1, HEBP1, VLDLR, IL10RA, MET, IL18R1, CCR1, PLXND1, CD19, IL2RA, PLXNC1, S1PR1, CCR5, ACVR1, CCRL2, IL27RA, TLR2, ABCA1, FGFR1, AXL, NOTCH1, PLAUR, IL10RB, FAS, ITGB7, IGF2R, HLA-A, EPHB3, NECTIN4, FZD5, AQP1, CCR2, TGFBR2, ENG, C3AR1, PTGDR, PLD2, EPHA3, LTBR, PTPRU, TNFRSF21, ACVR2A, TNFRSF1A, CSF2RA, LRP5, HLA-E, ITGB3, CRLF1, THBD, TNFRSF13C, IL6ST, ICAM1, NRP1, EGFR, IL2RG, LRP4, TNFRSF10D, ADGRG1, P2RY12, TNFRSF1B, TNFRSF18, SORT1, CD180, CD4, EPHA4, CD44, KLRC1, IGF1R, PSAP, TYRO3, CD24, TMEM222, INSR, CCR4, HLA-F, NOTCH2, CD40, FLT3, TNFRSF8, IL15RA, CCN2
